Paper: PMC10097264
Gene lists read by software from the paper's tables and supplementary files (Rummagene). Names were converted to human gene symbols, whatever the organism studied; row order is not kept.

Column: nutrients-15-01758.nxml--Gene
Caption: calculated [28]. The specific primer sequences used for the PCR analysis are listed in **Table 1**  Primers of RT-qPCRIL-4IL-10TGF-βIL-1βIL-6TNF-αiNosZO-1OccludinClaudinTLR2TLR3TLR5TLR7GAPDH
Genes (9): GAPDH IL10 IL4 IL6 TJP1 TLR2 TLR3 TLR5 TLR7
